Source: Rummagene, which extracts columns of genes from supplementary tables. Genes are given as human symbols even where the study used another organism, and not in the table's order.

Genes (9): CDH1 GAPDH HIF1A NCAM1 NOS3 PAX6 RBFOX3 TUBB3 VEGFA
Column: rbag124_supplementary_data.docx-9-Primer

Paper: PMC13695564
